Paper: PMC10601309 (part 1 of 2)
Gene lists read by software from the paper's tables and supplementary files (Rummagene). Names were converted to human gene symbols, whatever the organism studied; row order is not kept.

Column: 12864_2023_9743_MOESM5_ESM.xlsx-table_3-Target
Caption: Among the stable genes during the transition from DE to Duo, **1**  Supplementary Material 5
Genes (119): ESF1 TIMM17A MTF2 RBM27 HERC4 KLF5 FOXK2 EIF4H EIF4G3 PBRM1 TCF12 CYB5B VASN TRIM33 KCTD7 DIAPH2 ARRDC3 ELK4 QKI SYNJ2BP EME1 YBX1 TRPV1 USP9X CSRNP2 IRS1 OGG1 EIF1 HEY1 COL4A6 SLC35A2 TCF4 UST IGFBP4 PIAS1 YWHAB CREB1 ARL4C TOP1 HERPUD1 RBM39 MTPN UBE3A FAM168B RASSF8 GOLPH3 SLC25A36 CSNK2A1 VAPA JARID2 SLC7A1 RLF AGPS WDFY3 POGK HOXC4 FNDC3B AHCTF1 PAX2 UBA2 IGF1R CRIM1 HOXD1 TEAD1 SETX PLK4 PHLPP1 MATR3 EIF3J SDHA ZFAND5 PRP4K FOXF1 SRSF7 RTF1 HOXB3 WDHD1 TRAF6 ENAH STON1 MAP3K7 WNT5A G2E3 TADA1 MYO19 ARHGAP35 LAPTM4B SPAG9 RNF38 HOXB9 ZFP91 ANKHD1 IGF2BP2 NIPBL VPS53 KIAA1191 WWC2 FBXO22 MATN2 SKI RLIM ZFP36L2 CLOCK CD46 TRIO ATPAF1 CHD7 PIGL EFNB2 IREB2 ZDHHC17 SREK1IP1 MED13 DYRK1A ZRANB1 ECHDC1 ABI2 ANKMY2 SOCS4

Column: 12864_2023_9743_MOESM4_ESM.xlsx-from_hESC_to_DE-Stable
Caption: Supplementary Material 4
Genes (798): KIF26A EMC10 NAPA CES2 ASPSCR1 JPH3 ADA TMEM63A YBX2 RHPN1 TRPV1 ZFR2 ELL2 DNALI1 DOCK1 TBCD ELMO2 CHTF8 CNGA4 STX3 TTC38 VAV2 CD9 PHYKPL FKRP SLC36A1 CHD3 HPN KMT2D WDR18 RHOBTB3 ACSF3 NINL IER3 SNX25 SIX3 HMGCL SH3BP5L FZD8 DERPC POC1A DOT1L GPR176 PDK1 MYH9 RPS19 GUSB SOX17 IFNAR2 CERK NIPSNAP1 TRMT44 TNRC18 NOXA1 APMAP ZNF787 SBNO2 SMARCB1 UBXN2B NDUFA11 ZER1 GRAMD4 SETD1B PFKFB4 FOXC1 DUSP5 GPR78 P4HA1 PPFIBP2 NATD1 HHEX NTN1 CCNB2 ID1 EPHB3 ZNF101 AGTRAP EIF3K TYRO3 CLSTN3 SESN2 QSOX1 GNAI2 SLC40A1 NCR1 SDF4 COL13A1 SRRM2 BCL11B AMOTL2 TRIB3 CD200 BRSK1 JUP HAAO BHLHE40 RPL18A TRMT9B PTGFRN SPRY2 INPP5E MRC2 COL9A2 KCP LRP5 ALDH2 LAS1L COLEC12 SAMD11 MEGF6 ZNF853 TUBGCP6 RPS24 CDC42EP4 CLEC16A CER1 ST3GAL2 DNAAF9 KIAA0040 RNF187 NTN4 STK40 HK2 PKD1 QRICH2 PTPRG CAMK1 RFPL2 GGT7 NUMA1 PCMTD1 PRRT3 ZNF16 TSGA10IP TTLL3 SALL1 LRP10 MZT2B ARHGEF10L PLA2G4B ZMIZ1 PROSER3 SLC12A7 MAP2K1 STRA6 PLXND1 BBS1 RPS16 ANXA6 HLA-DQB1 SEPTIN6 ATP13A2 SUMO2 NYAP1 BLTP3A CNN2 ABCC1 RBL2 RPL22 PLXNA1 CCDC93 TNNT1 WARS1 PTP4A3 KDM5C MACF1 NBDY NUCB1 AGPAT3 INTS1 EPN2 MORN1 PFKL TDRP BGLAP FZR1 SLC25A34 ATP11A ARFGAP1 SLC22A15 TKFC SNX8 PRSS53 CORO2A DIP2A ZNF316 BOK MYO15A PDLIM4 TEP1 UBXN11 PRKAR1B SULT4A1 MGAT3 TMEM98 DMKN LHPP CBFA2T2 C3 PARP11 FAM20B BMP2 PCDH10 COPE C22orf39 KCNK12 GRAMD1A MATN3 ITGA5 SHISA3 CCNY APBB1 RPL17-C18orf32 DIO3 CYP26A1 H6PD TBC1D22A MLLT1 WDR1 GPX8 GAS6 KHNYN PPP1R16B APCDD1 NCSTN SCAMP4 CRTC1 PITX2 TEX22 RNF213 IDUA HECTD4 GSE1 EXTL1 YPEL5 PDLIM7 TDRD7 NCS1 PER2 FAM171A2 GRHPR H1-0 AGO2 FERMT2 CHRNE PLSCR2 ZBED6 SLC27A1 PIK3CB MAP2K2 CTBP1 WDR13 PRRC2B PCNT AMFR C17orf107 RAB32 DHRS12 RAI1 TSPOAP1 TEX264 TRABD2B SDHAF4 TRIOBP MMP14 RAB11B INF2 L3MBTL1 ALDH4A1 SP5 TMEM230 CCL2 ZSWIM6 IFNGR2 ST6GALNAC6 FLVCR1 MYRF EIF3F COL6A1 MTA1 AP2A1 PLXNA2 SLC25A37 PLEKHG5 NYNRIN MAP4K2 EFNA2 PDGFB ADAMTS7 JDP2 NDUFA13 TOP1MT KLHL26 NELFE TBC1D9B GRK2 TRIM16 CCDC17 DENND2A NFE2L2 OLFM2 PPP1R16A DENND2B KCNG1 TLE3 SGMS1 LMNB2 CCDC61 ERGIC3 ZNF730 RNPEPL1 CYB5R3 CHID1 AP1G2 PRKCSH TTYH3 ZSWIM4 TSC2 LRRC23 ARHGEF2 IGFBP2 SMARCD3 WNT3 C19orf12 NFASC SMAD6 ZDHHC1 VPS37B SOX18 KCTD5 CCNB1IP1 CPZ CAPN2 CHTF18 NEK6 AP2A2 CDK5RAP2 MYO15B APOBEC3C TMEM245 TRAF7 MAGEB17 EEF2 COL23A1 CRABP1 PKN3 PSAT1 OVCH2 ACKR3 BTG2 ADA2 TENM4 EOMES CACNA1B MICALL1 GGA1 PEPD ADAMTS10 TEAD3 THBS3 PTPA C1RL MTCL2 PGS1 ACSF2 MAGED1 TPD52L2 FGFR2 OPRL1 PBXIP1 ARHGEF11 TMEM268 FAM43A MAGI3 TMEM8B R3HDM2 SKIDA1 ITPK1 UST PGM1 EIF3L TMTC4 KDM6B DDIT4 BBX RNF220 UNC93B1 NRP2 PDZD4 KCNQ2 SLFN5 MAP3K10 COX7A2L FBN3 TMEM184A GPR153 USP20 ZKSCAN1 SCRN1 PIGQ LHX1 CAPN12 FGF17 QPRT UBAP1L GNAS KDM4B PANK4 LAMC3 TST ARFRP1 PLEKHH1 JAKMIP1 RIBC2 CTNNBIP1 COL26A1 LEFTY1 DMWD MROH1 SPAG7 BAIAP3 CELSR1 PACS2 MLLT6 SPPL2B POU5F1 TSNARE1 GCNA CDA C1QTNF6 RAB4B SCAND3 ATG4B GIPC1 SEMA3F RPS14 CEP120 ASS1 TBC1D9 CUX1 GATA6 ZFAND3 UBE2H ERV3-1 CORO7 CHST11 MPRIP CUX2 MED16 ADCY6 AKT1 SART1 CFDP1 MN1 SELENON MACROH2A2 SLC7A5 YARS1 SARS1 SEMA4C CTDSP2 PGLS FOXK1 GPT2 GATA4 ABR POLDIP3 HIPK2 GPRIN2 SINHCAF FSTL1 NBL1 SULF2 PLEKHM2 TBCB TRAPPC6A CEP170B PIP5K1C NUDT14 LRRC56 RPS18 BMF EMID1 EVC FOXO3 RPL35 RIPOR1 S1PR3 BRD3 DIP2C TRIM32 KMT5A ZNF709 PHGDH C1orf226 MXD4 PTPRA CYP2D7 RGS16 IGDCC4 FBF1 NELFB EEF1D NFE2L1 ATXN2L FHIP2B DLGAP1 AP2S1 MAPK8IP3 PYCR2 SPRY4 DYRK1B UPP1 SHKBP1 PPP6R2 OPLAH CDC42EP1 ZNF839 KIF17 CARM1 DNMBP RANBP1 ARGLU1 EXD3 WDR11 EVL ZNF516 GPSM1 RILPL1 NDUFS7 SERPINB9 C1orf115 SGSM2 APOBEC3D VPS51 TIPE1 COL5A1 RREB1 TRAF5 FBLN1 RECQL5 SCN4A PPP1R21 C20orf204 GNAL ZNF337 SUN2 GREM2 KSR1 FGF8 NISCH KLF6 GTF2IRD1 PTPRU CYP2D6 PCK2 GBGT1 EPS15 KIAA0319L COL18A1 SFXN2 LEFTY2 TMEM86B RPS6KA2 CCDC124 TP53I11 VPS35L IFT140 UVRAG BCAR3 CYP27A1 SLC2A1 PTGDS HSD17B14 SNAPC3 ELMO1 ENTPD6 BRD1 SHANK3 AHNAK EEF1AKMT2 HEBP2 CD99L2 AFAP1 CSNK1E SH3BP2 ASL RAB26 SERPINH1 LAMA5 SAMD14 PPP1R3B B4GAT1 MARK4 SLC66A2 STPG1 SUMF2 CACNA1H ZSCAN30 VANGL2 MAP2K3 PCBP4 CD48 XXYLT1 BAHCC1 CCND2 NFATC1 TIMP3 SHC2 GLIPR2 COL6A2 GAA RUSF1 XPNPEP1 FOXK2 SPMIP1 CBLC PPM1F INPPL1 JRK TMEM43 LZTS1 STRN4 PRKCZ HDAC5 CA5B IRX3 TAGLN RPL13 SRF YWHAE CCDC92 KIAA0232 POLL RALGDS DEF8 SLC38A10 SEPTIN5 PREX1 MCRIP1 HOMER3 ABHD12 PTPRS TSPO FOXO6 TMEM259 ACTN4 ARHGEF1 ACVR1B LPIN2 LTBP3 CLIP2 MFAP4 PALM NOS1AP KDM7A PTRH1 BCL7A B4GALNT3 SLC16A3 BHLHE22 RPL39L PRKACA PTGR1 GNAZ RHOT1 LIME1 EEF1G KEL MEIS3 HOOK3 CDC42BPB TTC9 OBSCN LATS2 LRP1 SEMA6C DTD1 PAK4 P4HTM GPC2 SLC26A11 ARPIN REXO1 ARHGEF17 GMEB2 MEGF8 SBF1 KCNT2 FGFR3 TET3 UBE3B CYFIP1 MATR3 KXD1 ACHE PINK1 TLE5 NFKBIA PDXK PRSS8 LTBP4 BCAT2 EXOC7 DUSP8 WDR86 CARS1 NMRAL1 DTNB TXNIP NDRG4 GSC VEGFA AP1M2 PRPF40B DUSP4 HNF1B GPATCH2L OBSL1 ARHGAP40 SERPINE2 RPL3 FAM227A SEMA6B DOCK6 SIMC1 ENOSF1 TPM4 TCF12 SDC3 SRC ARRB1 ZC3H7B MSI1 HS6ST1 CAP2 CBX7 CERS4 BDH1 GRID2IP SZT2 ST6GALNAC2 FAM234A KDM3A OGDHL SETD7 MID1IP1 ZNF521 PSMD9 FCSK BNIP3 TKT PPP1R13L NPAS1 DNASE2 FBLIM1 ANKRD46 PIK3C2B LIMK1 INO80E EFEMP2 SLC16A5 USHBP1 ZNF117 C4orf50 KIAA1614 MLYCD HSPG2 RRP9 SPG11 ZNF780B RPS9 CBX2 CAPZB SMAD7 NOP53 RXRA MARS1 RASL10B PCDHGB7 HDAC4 FAM184A MIER2 CAMSAP3 PRDM1 SHISAL2B SLX9 PHOSPHO1 AGFG2 FBXL19 MAD1L1 ATP2B4 FURIN HIC2 ASPG ARL4D TAFA5 PTK7

Column: 12864_2023_9743_MOESM4_ESM.xlsx-from_hESC_to_DE-Stringent_stable
Caption: Supplementary Material 4
Genes (230): FSTL1 PTPRU TKFC CERK NOXA1 MAP3K10 CYP2D6 NYNRIN UBXN2B DIP2A ZNF839 FZR1 GBGT1 SEMA6C TEX264 MAP4K2 ARHGEF1 KXD1 GNAS AKT1 CTDSP2 CHST11 TMEM184A PSMD9 GPR78 SHISA3 MAP2K1 DNALI1 KSR1 CAMK1 GNAI2 TRAPPC6A CES2 RIPOR1 ARHGEF17 PKN3 GRAMD4 NFE2L2 SUMF2 PFKFB4 NYAP1 HIC2 PARP11 ZNF117 SDC3 RBL2 INF2 ZSCAN30 VPS37B INPP5E PTGFRN TSGA10IP TBC1D9B ENTPD6 POLL PFKL APBB1 ZNF337 UBE2H RILPL1 SNX25 CTNNBIP1 BRSK1 ZER1 ASL SGSM2 FAM20B PCBP4 SEMA3F RAB26 SPMIP1 SLC66A2 RREB1 UVRAG ENOSF1 NINL RAB4B H6PD TST TMEM8B CPZ MAP2K3 SDHAF4 ACVR1B KDM4B CD99L2 ADCY6 CELSR1 DUSP8 H1-0 ZNF853 ZNF709 PTRH1 RPL17-C18orf32 CBX7 ADAMTS10 CFDP1 DIP2C HSD17B14 EXD3 FHIP2B MN1 RNF213 KIF26A EEF1AKMT2 GRID2IP BDH1 THBS3 KMT5A IGFBP2 MAGED1 FOXO3 ZNF780B RGS16 IFT140 TRIM32 CLIP2 ZNF316 CDC42EP1 NIPSNAP1 VEGFA TTYH3 EFNA2 C17orf107 TEAD3 C19orf12 FAM171A2 ANXA6 TIPE1 TRIOBP C1RL C1QTNF6 RHOT1 MYO15B SIMC1 ASPG WDR13 TLE5 VANGL2 FOXO6 FBN3 MGAT3 HECTD4 SAMD14 FURIN MORN1 TNNT1 CYFIP1 ZDHHC1 SLC38A10 RIBC2 GPC2 SLC26A11 BBS1 NRP2 DENND2B AMOTL2 PYCR2 ZFAND3 LTBP4 DYRK1B TTC9 NBL1 FOXK1 NPAS1 XXYLT1 TBCD IDUA MZT2B DERPC PTK7 HPN DDIT4 RNF187 USHBP1 RASL10B SLC25A34 EPN2 CCDC93 STX3 SETD1B IGDCC4 L3MBTL1 LRRC56 LRRC23 ZNF516 FCSK SNAPC3 ABR RXRA DHRS12 SRC MAGEB17 FGFR3 BHLHE22 TSPO C1orf115 TEP1 YBX2 R3HDM2 BGLAP CAPN2 ARPIN MID1IP1 ARHGEF2 PHYKPL ZKSCAN1 EMID1 PBXIP1 ANKRD46 COX7A2L JPH3 PGLS SLC27A1 SHKBP1 UPP1 PCDHGB7 ADA OBSCN RUSF1 MCRIP1 MYRF SEPTIN5 HMGCL GGA1 GCNA PLXND1 CNGA4 MSI1 APOBEC3C

Column: 12864_2023_9743_MOESM4_ESM.xlsx-from_hESC_to_DE-Unstable
Caption: Supplementary Material 4
Genes (595): IARS2 RMI1 HAS3 CKB TUBB4B PSMD6 CLDN7 ITGB1BP2 EMD SLC1A5 NLRP2 CUTA NLGN3 INTS6 HNRNPK CDKN1A SOX3 DRD4 POLR1G C6orf62 CANX MMP24 EPHX1 PANO1 NFKBIZ TTC39C CDKN1C SRSF1 ATP1A1 MEX3B IMP3 DDB2 AK6 GTF2A1 NPW KLHL21 LMO4 MSH6 CYP27B1 ZNF219 RND3 SLC39A7 FAF2 IFNGR1 FOS FAM117A HES3 CTSV MEX3C ATRIP SAP18 RBM15 ARL4A AMPD2 SEC24D TMEM150A FTL SLC25A51 BCL11A EPOP NQO1 GLB1L3 ZNF703 WDCP SCN1B CYB5R2 SRSF5 SNAPC2 PCDHB2 FHDC1 KPNA2 MCM7 IQCC BZW1 POLR2F SIRT7 PUM3 ZNF714 SKIL ZFAND5 FASTKD1 CHCHD7 PSMG1 UPK3B DMTN SDR39U1 DTL EIF4A1 SRP19 IRX2 PIPOX EFNB2 UBC ZFR ANKRD50 CCAR1 PCOLCE PRP4K SRSF6 EPS8L2 GALNT3 TSSK3 SYT6 IDI1 ANKRD23 ARTN IKZF4 RIN1 KBTBD4 FDPS RRP36 HLA-DMA PLK2 MCOLN1 PITRM1 MARCKSL1 TBCE PSMD12 LRRC59 SLC38A2 CHORDC1 MYCN PRDX1 TUBB3 FLOT1 IPO4 HSP90AA1 IDO1 DAZAP2 MRPL19 CYB5D1 CLSPN ZDHHC21 HSPH1 NPTX2 IGSF9 TMEM222 NOP2 FABP5 MCM9 EIF4A3 H2AZ1 B3GALT5 MOGS SUGT1 RASAL1 ZNHIT2 TAMALIN MACO1 DUSP1 ZNF195 PPM1D H2AC6 LAP3 ABCB9 POLG2 FASTKD2 EIF4G2 LYPLA2 ERRFI1 ZNF3 NFKBIE DNAJC9 H2BC21 MYG1 CLP1 NAA15 CD320 EXOSC3 CHML RAD9A DNTTIP2 XPNPEP3 ZFP36L2 DHX33 AEN CUTC SOX8 MARVELD3 C12orf57 ATP6V1C1 EFCAB10 METTL13 REXO2 KBTBD7 PAK1IP1 ORC1 USP1 HNRNPAB CWC22 ARC ALDOC SOX11 SARM1 INKA2 ATP5MC1 RANGRF FANCG HSPA8 PHF1 DUSP16 TMX1 ZNF721 KHK YOD1 IFI30 MYLIP TIMM17A ODR4 FOSL1 HMGA2 MRPS34 NXF1 CEND1 ITGA6 MAT2A CELF2 RAB5A CCNC NPTX1 SCG5 DHRS3 PLSCR3 ISG15 STARD5 POLR3G DEGS1 DDX3X EIF1B SLC38A5 KLHDC2 RIPK1 AMD1 MRPS17 SSC5D NANOS1 RBBP6 RGS2 MMRN2 SDF2L1 FTSJ3 HSPA5 EFNA4 PPM1H SLC12A9 DONSON AFMID PDHX GDPD2 SRSF3 UPF3B ECD DHDDS PPP1R10 ZNF813 HBEGF RSPRY1 STX10 NOL10 NET1 NUP160 PDF SCAMP3 METTL3 SLC5A6 ZNF550 ELAVL2 WDR43 MIER1 ZC3H7A SOCS1 MAFF CLU PMPCB FKBPL DIPK2A MGME1 NUCLEOLIN TIAM2 GRN IRF1 METTL21A RASD1 PIGW TOR1B RRP12 PYGM MAT2B JADE1 ARL5B HAP1 SRSF2 KCNK5 LMNA MRPL24 DNAJB1 TENT5B ZNF394 MYO10 TUBA1C CC2D1B NPM3 EMC3 RNF138 HNRNPA2B1 PCNA COL7A1 DNMT3B COL2A1 CSPG5 TRIM3 SPIB ANXA2 LRR1 HNRNPH3 LLPH KRTCAP3 TMEM39A SHISA9 GNG3 PNCK CEBPA NOP56 ZNF140 SFPQ LSR COPS3 JUN ARFGEF1 MAFA MED29 MTCL3 CYCS PLAU IER5 MUC1 CABYR JUNB NIF3L1 RPP30 FJX1 TMEM87A PRICKLE1 APOE SRP14 SLC25A19 CKS2 NEFM MMS22L RIPOR2 TOR1AIP2 AUTS2 TUFM TMEM70 SSB CSNK2B GCC1 CLK1 FEZF1 ADSS2 PRPF38A BCLAF1 AVPI1 MAFB COA4 CISD3 NMRK2 CDC6 NEU1 EIF1 ING1 PSMG4 TRIM65 PAFAH1B3 PTP4A1 MRPL18 MRM3 PRRT2 SERTAD1 ZBTB35 LRRC4 CCNE1 COX18 IQSEC2 ATP6V0C TIMM22 BCL6 HSPA2 GDF15 HEXIM1 TNPO3 MEPCE KIAA1143 CXXC1 CREB1 ETV6 DVL2 OAT TCTA FUBP1 DET1 RRM2B ATP5MF-PTCD1 C2orf69 PPT2 ERI1 THY1 ANKRD65 PAF1 HMOX2 STK38L HMOX1 PA2G4 ATF7IP2 C1orf216 POLR1C SOX9 GLDC POU3F1 ESYT1 CDH2 PNPLA2 PDPR ZW10 GADD45G PLK5 CDC23 KLHL9 DTNA CENPX POR ZNF480 KCND1 ABCF3 NMB RASL11A LTV1 LAG3 RBM19 HSP90AB1 PRDM14 FAM111B JMJD8 TGS1 WDR77 MT1X TAX1BP3 OGFOD1 TNFRSF12A DHFR PRELID1 WDR74 MFSD8 SLC25A3 PARD6A DPM2 DDX24 FABP3 PNP RNF34 RPL22L1 WDR82 CD24 CSRNP2 DBF4 ECHDC1 DHX58 BCL2L11 SURF2 TERF1 MOAP1 CALR SLC6A8 RDH13 CNMD NDUFB9 PROM1 RCC1 CYP51A1 SLC9A1 FBXL3 DHRS11 SOD2 EXOSC4 ZNF143 CHD1 ATP1B3 MCM6 RPP21 ZBED5 PGRMC1 ING3 HAPLN3 PUS7 GMNN ALKAL2 AMIGO3 MTMR11 PHLDA2 G6PC3 RRS1 STMN3 HNRNPR ZNF267 C1R ATP1B2 TOE1 GEMIN4 FBXL5 BTG1 HNRNPH1 TNFRSF11A NCBP2 IRGQ TEX10 PCDH18 CITED2 BOLA1 UTP4 UGP2 TTF1 BSCL2 ACAP1 ATF4 NRARP ARG2 NR4A2 KLHDC7A NEU3 DDX5 SPATS2L HOMER1 HLA-E WASHC5 ACAT1 RPS26 CCN1 JMJD1C MED19 MCM10 MRM1 DISP3 CCNJ TNFSF9 UQCC3 NAT10 MAIP1 SSR1 GPS2 LASP1NB VSNL1 H2BC8 UQCRQ UQCC5 BAG3 ZNF576 PARL GFOD2 TEDC2 ESRP2 GNL3 AK2 ROM1 UPF2 NSRP1 EXOG ANKRD13B TRPC4 NABP1 JPT1 ZNF398 NT5C ERCC4 CROCC RCN3 CDK5 THAP9 TBCC PTMA NLN PGBD5 TARS1 TNNT2 USP44 DALRD3 PHLPP2 FAM174C CYB5R1 GTF3C4 BAG2 HCCS ZBTB11 NOP16 LFNG SLC17A9

Column: 12864_2023_9743_MOESM4_ESM.xlsx-from_hESC_to_DE-Stringent_unstable
Caption: Supplementary Material 4
Genes (206): MRPL18 NOP16 LRRC4 DHX58 DTL PHLPP2 ZNF267 GEMIN4 RND3 KBTBD7 NUCLEOLIN HMOX1 ARFGEF1 UPK3B KPNA2 NPW ARG2 RCN3 KHK NSRP1 SUGT1 SLC38A5 ZNF576 FASTKD1 BAG2 NLGN3 MMS22L PSMG4 IPO4 TOE1 TIMM17A MAT2B POU3F1 ANKRD23 REXO2 AMD1 FABP5 POLR2F HOMER1 MRM3 CCNE1 TEDC2 CCAR1 UPF2 GPS2 CHORDC1 PRICKLE1 DHFR PUM3 PNCK JMJD1C CD320 ZNF219 CCN1 NOL10 METTL3 ACAP1 C1R WDCP HCCS RIN1 FAM117A FJX1 METTL13 G6PC3 RGS2 ZFAND5 ECD MT1X PIGW LAP3 PCNA FKBPL GFOD2 POLR1G MAT2A LSR SOX3 PTP4A1 CANX PRELID1 ZNF195 TRIM3 SAP18 DISP3 EPS8L2 CLSPN EXOSC3 ZNF3 SOCS1 SSC5D IMP3 MAIP1 ANKRD50 SOX8 DDB2 ADSS2 TMX1 FANCG H2AC6 PUS7 TMEM87A TMEM70 BCLAF1 C2orf69 SSB SLC38A2 FABP3 PLAU POR LLPH ZFP36L2 CYCS ATP5MC1 PDF PAFAH1B3 EIF4A3 RCC1 CHML SLC5A6 SOD2 RPP30 FTSJ3 PCOLCE ALKAL2 NDUFB9 ATP5MF-PTCD1 NMRK2 PRP4K FASTKD2 PA2G4 ATRIP DNTTIP2 COA4 NOP2 WDR77 MRPS34 ZBTB11 ATP6V1C1 SURF2 EFNB2 DEGS1 HSP90AB1 HES3 NFKBIE CD24 OGFOD1 TBCE CDKN1A MRPS17 GMNN MRM1 TEX10 POLR1C HNRNPAB NAT10 AK6 PSMD12 MYCN DDX24 RASL11A TIMM22 RPL22L1 LRR1 JPT1 UPF3B FOS SRSF1 PTMA ARL4A HMOX2 KLHL21 SOX9 PARD6A NPTX2 ESRP2 GNL3 FOSL1 SLC12A9 NUP160 EXOSC4 ZNF721 METTL21A MCM7 COPS3 CWC22 AMPD2 NPTX1 TUFM HSPA8 PLK5 HSPH1 RRS1 ARC AVPI1 RNF138 CENPX SLC25A19 EMD CXXC1 TNPO3 PYGM RBM15 FAM111B ARTN DBF4

Column: 12864_2023_9743_MOESM4_ESM.xlsx-from_DE_to_Duo-Stable
Caption: Supplementary Material 4
Genes (1930): ARL4C EBPL BAIAP2 MTA1 SNX17 NACA AVIL TRNAU1AP KIAA1958 FNBP1L HNRNPA3 PARD3 VPS11 ZDHHC20 ABHD17B QSER1 PHF3 SMG1 ZRANB1 SRSF6 ZNF432 RDH5 RBMX SF3B3 CDKN1A SERINC1 ATF2 PDXDC1 TAX1BP1 PLPP3 FYCO1 ZNF524 TCF25 TTC19 EPS15L1 MRPL45 CLPTM1L PPP1R8 GNPTG LRRC24 BUD13 TIMM44 YTHDC1 PRRC2C DHPS CD151 ZFP91 PSMA7 ARHGEF11 PTEN GALE FANCD2 SLC49A3 ACACA SPIN1 PPP2R2A CACUL1 SARNP JUN EMID1 PRKAB2 CHID1 RPLP0 MLXIP PRDX6 FAM193A HEY1 MROH1 FBXO17 NEMF GORASP2 RBM4 RER1 EEF1AKMT2 CLCN6 LRRC42 CEBPZ MTHFD1L WDFY3 GNPDA1 ARHGAP5 GTPBP4 RABGAP1 ATP5MG BCAP31 CHD8 COX19 PSMC1 PLK3 ARMC9 ATAT1 PBDC1 CHEK1 TFRC E2F7 LFNG HOXA1 SREK1IP1 RAB11FIP3 SUZ12 TMEM100 PTBP1 PRR3 PLCD3 AHCYL1 ARHGAP35 C3orf52 LPAR2 TENT5C PAX1 ARMC6 G3BP2 RPL18 PLK4 NDUFA10 POGK TMX2 WWC2 NPRL3 EWSR1 RAB3GAP2 PSMB1 CD46 TBCEL HOXB9 NAA25 SIRT1 HES7 GJC2 TADA1 DHX36 BRI3 TPM1 SPTAN1 SAFB RPL31 SLC6A8 NRF1 ADSL RBL2 FOXK2 SLF2 SMG6 AKAP8L DIAPH2 ZFX CITED2 ATG12 ZNF207 AGPS ARL5B RARS2 RAB35 CLP1 MFSD12 TULP4 KANSL1 POLD1 CDC23 EIF4A2 PTCD3 PRPF19 RPS19 TAF5L SRPK1 ZC3H15 NCOA6 HYCC1 AKAP13 SEC13 RCOR1 PUM3 PABPC1L IMMP1L DPH7 UBE2I NARS2 PRDM2 P2RX4 CTSB ZNF721 JMJD8 GID4 VEZT TMEM87A RPL14 ELK4 PRKAG1 ECPAS AEN RPS9 ITCH ZNRF3 ADSS1 CDIP1 ASPHD1 ECSIT CDX2 EXOSC6 SDHA SF3B1 RPS14 ARF1 FUS BYSL ZMIZ1 MIS18BP1 IMPDH2 FBXW9 DENR SOCS6 UQCRC2 TOP3A TXLNG NUBP1 EIF2AK4 HAND2 VPS35L HNRNPA1 DDX54 MAEA SNW1 MCM3AP YTHDF3 PHF5A ANP32B FBLN1 FNDC3B ADNP2 HNRNPH3 RPL18A PCNX2 CUX1 MAST2 ANKMY2 UQCC2 EIF3I FAM3C NAA15 UBQLN4 HOXB2 GPI EDC3 PIKFYVE HEATR6 PARP16 FAM204A ACTR3 DUSP3 PKIB SRSF1 SMARCAL1 EIF3A RBM17 ST8SIA2 ATP5MF-PTCD1 ZNF577 PLEKHA5 RNF224 CCT2 MTHFD2 APP LHFPL2 UBE2W SLC7A6 RBM14 IDH3B FGF2 EML4 PRNP EFNB2 VPS53 KPNA4 MOGS DMTN NUCKS1 RPS15 TMEM44 ATF6B CDH24 DNM1L RSL1D1 DYRK1A RPA2 NRAS ARFGEF1 ARFGAP2 CRTAP PAK2 PAN3 RNF214 CISD3 ARGLU1 COA1 SMC5 COLEC12 INO80 RPS15A ASB13 SPARC ODR4 EIF2D CTNNAL1 DDX56 PIGL RCOR3 LONP1 PAMR1 PMF1-BGLAP USP42 BCAT1 TAMALIN COG3 TMEM106A ZNF532 RPL37 RNFT2 DNAJC9 RBMS1 CTNNB1 MAPRE1 CRK WAPL ENDOG MAPKAPK5 MTREX TRABD CRBN ECHDC1 B3GNT4 METTL9 IDUA DNAJB12 ZNF408 SETD6 ZSWIM9 ING3 PIK3R1 CCAR2 MYNN SEMA3G MMP11 FUCA2 EXOSC9 PIGV PSMC3IP WDR27 MAN1A1 SRP68 RPN2 MYO19 EIF4H ZNF43 NET1 TLK1 APOE CCNH SETD2 ALS2 AGFG1 QARS1 TNFRSF25 FSTL1 RAB4A IER3IP1 LMAN2L HSPA8 FAM117B MAPK9 UBA52 METTL3 SIK3 KCP ILKAP RAD21 MAML1 PLAGL2 SFPQ NAT10 RBFOX2 ZNF787 RPF1 EIF1 PTCD1 MAN2A1 NAT14 KLHL15 KAT6A VPS4B SP3 ZNF581 DARS1 NUP160 BAMBI TCF12 PSPC1 FIP1L1 PATL1 NUMB OGA ZNF738 HDAC4 ABHD3 SAMM50 CHAC1 BUB1B XRN2 ABI2 NCBP3 CASKIN1 CAP2 TPTEP2-CSNK1E RPS3A ARHGEF7 EIF4ENIF1 RAE1 POLH PPP1R9B DNM2 LAMA5 BIN3 OTUD5 SAFB2 CDC6 KDM5B THAP4 GYPC SEPTIN11 ZNF410 PLD3 BPTF GDE1 KDM6A TCEA3 RBPMS NUP58 NUP188 CHD1L KPNA1 C2orf42 RTF1 RPLP2 ENAH YJEFN3 ANKHD1-EIF4EBP3 SMAGP SNRPB2 POP5 AKNA CCNI LUC7L3 ANXA6 VASN PDF COPS2 CDK10 DET1 GLYR1 SLC5A3 RBBP6 SPPL3 SDAD1 WDR43 RASL10B THRAP3 PRKD3 HSPA9 INTS15 ZNF117 OGG1 FAM117A KIF2C RFC5 AGPAT4 HOXC4 XRCC3 SERPINE2 IGF2BP3 HNRNPR EIF4B ANKRD10 MATN2 ZFAND5 BTAF1 PBX3 RPL5 UBAC2 CEBPA PFDN1 RPL29 CD81 PCM1 RFFL CPSF6 PON2 SRSF2 SEC23IP CCDC183 PRSS1 GRB2 FLII CIZ1 SMS TAF1D AMOTL1 AGBL5 ZFP36 NIPBL ATAD5 RPL37A CDH1 MED13L SNF8 PDIA5 AAR2 FBXO11 PTPN12 IFT38 SCFD1 TUBA1B PDLIM1 MCM2 CXorf38 RNF216 SNRNP40 SND1 CHD9 KHDRBS1 INTS11 POU2F1 CDK11B MRPS6 RAD54B MAD1L1 CCDC136 GPATCH2L PCDH8 NVL DNAJC10 DOK4 MAPK1 FTL AKT2 AP3M1 EIF3M ALPL FBH1 RFC4 YEATS2 UBA2 LRRC41 PRKCSH SOCS4 PHRF1 GSX1 ARID1A SRPK2 RBM19 NEU3 ITFG2 MAML3 LAMA1 DHX9 WNK4 USP24 JADE1 BCL7B ERI1 KIF22 NEU1 EIF3D HMGA2 CTH MYH10 ZDHHC21 PSMB7 DELE1 NFRKB TCERG1 COPB1 PITHD1 RPL10A BOD1 CCT4 ENO1 UBR4 TGFBR1 MESD ARHGAP29 PLK2 DLG1 MRPS5 RPS27 GINS2 CHMP2A TOPBP1 ATP5PD ZNF124 NADK KIAA1143 ENSA AFMID HLA-E LMNB1 GHITM UBFD1 AZU1 TPI1 ANKRD11 BRD1 HCFC1R1 RASA1 SOX7 DIDO1 IRF7 DPM1 ARRB2 ZFAND3 RBM5 TFPT ZFC3H1 MPND SAP18 ATF7IP XPO6 REXO4 ARHGAP11B RPSA SURF2 SUGT1 FN1 SMAD2 SNAP47 ZNF609 GOLPH3 PDGFRB TMEM8B YIPF3 TMCC1 RAN MTOR COX7A2L EIF4EBP3 PSMD1 SELENOF PDAP1 ZNF678 VAPB YBX1 FNDC3A MEF2B UBE2R2 EIF5 TRIM71 HOXB3 ZNF706 PUM1 HSP90AB1 KDELR1 OSR1 ARMC8 IP6K2 GLG1 ZNF561 ZNF282 BRPF3 CDH11 MAP4K4 GOSR2 PSMD14 TRIT1 SLC39A9 LAP3 RCN1 CRCP DCP1A COTL1 SMIM29 RPS7 TMEM18 ERH STAU1 TNKS KDM1A SNRPF TUBD1 TDRP PPP1R13L RAB21 SMIM8 ADAMTS10 ZNF749 TSLIG2 UBE2V1 IP6K1 RIOK3 UBE2L3 ARHGAP17 ZNF251 ARID4B ZNF695 RABL6 AASS CAMSAP1 WDR4 ATPAF1 PIAS2 MMS19 KIAA1191 PAPOLA MRPL20 NEK6 CHORDC1 CSTF3 ATG13 MRPL24 TTYH1 RPL36A EPHX1 TRNT1 MSGN1 PCDH18 ERBIN RASSF8 TRA2A COL18A1 POLR3K ATXN2L BORCS8-MEF2B P4HA1 C1QTNF6 TET1 PACC1 TRAPPC14 ZNF286A SPAG9 CPSF4 RNF4 ZNF773 R3HDM2 UBE2Q2 PLEKHA8 RAB7A CUL3 EP400 CLTA IHH UFM1 TNC RPS17 SLC38A2 RNF38 TNRC6A RPS10-NUDT3 UBE2G1 YME1L1 ILF3 THBS1 TFIP11 STT3B SMNDC1 ENTR1 NAA16 RALY RAB25 NUDT4 RPLP1 FAM111B AMBRA1 RPL17 TSTD3P LARS1 NADSYN1 BCL2L1 WDR54 WDHD1 THAP3 USP16 NOP58 LRG1 LGR4 PRKRIP1 HOXC6 TENT2 PBRM1 MYDGF TMED10 CTSH ZNF362 FN3K EPM2AIP1 CTTNBP2NL CALU KANSL2 CMTM4 ERGIC1 MRPL28 USP54 RBBP7 GPSM2 KIAA0232 C19orf44 RABGGTB LRBA UBE3A NEO1 SLC25A36 ZNF165 FKBP1A SRSF10 NDC80 PCBP2 PNISR GPAA1 MCEE PLD2 SQLE DDX46 ASNS PSMB4 CCNG1 THUMPD3 SNRPB GLO1 DIP2A CCN2 RPS25 CEP192 RBM25 FBXO42 LIMK2 GLOD4 PSAT1 PGF ST13 SUV39H2 SRSF7 BRD7 TJAP1 ELP5 MIER1 RFC1 NOM1 TOR1B ZC3H18 PPIL4 MRM3 ABL1 STMN2 SF1 EXT1 CRTC1 U2SURP CDC16 NMT2 UBAP1 DMTF1 POMP ZNF276 SEC22A NOL10 ARHGAP28 RPL27A XRCC5 EIF3J PRP4K MAT2A IRF2BP2 SNRPD3 GTF3C3 RPS18 TSG101 DNAJC13 EIF3H KLHL12 MSH2 TEAD1 RBM34 HAP1 TAF7 NARS1 KMT2E ROCK2 ZNF136 CDT1 ABCE1 HDLBP BLTP3A PRAF2 STIP1 EIF4G2 PSMB2 GMPR2 WAC ZDHHC7 LSR TMED1 SNAI1 CD99L2 SMCHD1 RBM26 MTSS2 OSER1 CRLF3 ZNF703 FSBP SNX5 SLBP QRICH1 RPS4X RPL35A EIF2S2 BTBD1 DCTN2 CCN1 DONSON SSC4D NOL8 BSDC1 TMEM88 SLC26A6 OGT NUB1 DDX42 TKT CENPF ZNF503 ZNF12 AP4M1 TPT1 FUBP1 ZNF622 ESF1 EIF4G3 NUMA1 PITX1 VPS51 BRAF TFCP2 SNX6 DTL CXADR GGCX SUGP2 PHLPP1 CTDSPL2 TRIM17 UQCC1 ZC3H11A SRPRA NOP14 EEF1A1 GAPDH NOB1 TRAP1 CTNS NINL RNF167 PSPN VPS33B DTYMK XPNPEP3 CACFD1 RPL39 TTC38 APPBP2 TOMM20 MACROH2A1 TMEM242 IGFBP4 SCRIB ATP6V1D NAXE MED21 TMEM101 HAVCR2 FKBP4 AP1G1 TGS1 UBQLN1 IRX2 MAN2C1 SARS1 RPP14 CLK3 TMOD3 FAM168B ERRFI1 RPL13A STRA6 DIABLO SHC2 CANX ELP3 BTBD2 TAF8 RPS20 DUSP1 ZRANB2 TMEM222 ZNF140 ECM1 RPRD1B RRM1 PCGF6 SCAF4 LIN7C NLRP2 RRN3 YY1 CFDP1 ELMO2 ATP1A1 BAZ2B CCDC14 IQCC CD320 AP2A2 HOXA9 CWC27 GSK3B TATDN1 EEF1D YWHAQ DHX38 MYO1B WNT5A GIGYF2 R3HDM1 SLC25A13 MCM4 TENM4 PMPCB GNAQ UST TM9SF4 VAPA INPP4A YWHAB HNRNPK NSUN5 EPC2 DNMBP ZBED6 TPX2 MYO10 MAMDC4 SPATS2L SLC39A14 USP12 TMEM138 HLA-A BTG1 TEX10 SMU1 CASK PPP2R5D ODC1 ZNF16 ZNF335 FPGS POLG THOC6 CACNG6 NASP PA2G4 ECI1 GPCPD1 IRF1 SRSF9 MAPK12 SNRPD1 FBXO22 TCF4 SETX ZNF644 ATXN10 RFX7 HNRNPD CELF1 KIF23 RCC1 SRRT ZNF91 SLX9 KPNB1 ERGIC3 HDGFL3 RNF130 ATP6V0C OAZ1 MELK RAP1B RNASE1 IGF1R EPCAM IMPA1 SYF2 TTC12 MBTD1 KCTD7 LAMB1 DGAT1 ETV5 PCNX1 CCND1 FABP5 ZNF33B HNRNPM MSL1 TARS1 EMG1 RPL26 POMT1 SMARCC2 KPNA2 PPP2CA FAR1 CLDN15 NUP214 PIAS1 PAPOLG PRRC2B RAB11FIP1 GPBP1L1 ELOVL5 PAX2 NUP155 POFUT1 PDIA3 CBR4 DNAJA3 PICALM EHBP1L1 MED13 RPL38 FEZ2 SPOUT1 SH2B3 MECR MOB3A RAB1A NAA35 PCCA CSDE1 RBM33 RPL9 CKS2 NSUN2 IREB2 TMEM179B KDELR3 PHF20L1 MFAP2 TIMM17A RPS3 GRB10 ITGB8 PKNOX1 MRPS24 SUMF2 PYURF ARPC4-TTLL3 FASTKD5 LRP6 NONO SRRM2 IER5 CFAP410 RBM27 AHCY COL6A2 TRIM28 LPIN2 SRP72 TRAPPC10 ILF2 CCNL1 EIF2S3 ZFP36L2 ZNF3 DDX51 ARL8B TTC17 EEF2 PUM2 PSIP1 PPP1R12A NUP62 RBM39 P2RY11 ARIH1 NUDT16L1 VEGFA PELI1 COX16 KPNA6 TBC1D22B EXD3 RNF24 PPP2R2D HMGN1 DNAJC2 TBC1D14 FRS2 ZRSR2 RNF152 HNRNPU SGPL1 EIF4A3 PSMC5 MAP2K4 PTOV1 PPP6R3 FANCI CASC3 MYSM1 MDH2 SNX8 RAI14 IFI16 KMT2C PALM PITPNB RPL23 TM9SF3 GTF2IRD1 PAFAH1B2 LIN28A SSC5D NOL7 GDF15 SULF2 EIF1B PARN RPL12 BBS1 BFAR ELOB MAP4 LRRC59 PKP4 EFNA4 N4BP2L2 BRD4 ZNF346 RNF185 TRPV1 ORC3 TPCN1 CAPZB FYN SAT1 LSM14A ACBD3 NOP53 TXNDC5 CHD6 MRPL10 CLOCK MAP3K7 FBXO30 ADSS2 WDR73 ZNF814 FOXJ3 BIRC6 NR1D2 ZNF34 MED28 PDLIM7 COG8 HDAC6 DEK MYLIP XPO1 ASIC3 KRR1 JARID2 DNAJA1 FOXN3 ETV3 RABEP1 POLA1 CYB5D1 PABPC4 RRP7A VWA2 SRSF5 NAP1L1 PAK1 EXOSC10 BICD1 ECT2 LUC7L ARHGEF10 ADD1 PMM2 DXO NXN BRF2 ASH2L OAZ2 CNIH2 ZNF592 CLCC1 HERPUD1 DEDD DCXR GATC EP300 ATP6V1B2 HOXB8 EIF3L FHDC1 WIPF2 SLC7A1 MRPS21 WDR83 THOC7 SRA1 DDX21 NCAPG2 CYP2D7 SNRPA TNFRSF13C NDUFB10 CHD1 CNIH1 LARP4B COL4A5 GPATCH8 RIC1 RBM4B CUL7 PPP1CC CCNL2 CCDC12 SCAMP2 STK38 CHAF1A FXR1 EEF1G ANO6 NUP153 ADAM17 AP1M1 MAN2B1 POLDIP3 CHKA RAC3 PILRB UCK2 SMARCC1 FAM13B CHD7 UBTD2 SF3A2 FBXL5 TUBGCP3 PDE9A SIAH1 TSPAN3 RHOB ZNF83 ACAD10 POLG2 RAB3B BLMH SERINC5 DAB2IP STK11 ANKHD1 RIF1 CRIM1 TOMM70 DBF4 NELFA TRMT61A FOXF1 DPP8 PRPF38A TTLL3 TCEA1 DOCK1 COL7A1 MCM10 RAB22A RPL24 SLC20A1 IPO7 WSB1 ZNF385A SYNJ2BP CPSF7 COL2A1 SEMA5A ATXN3 DPM2 HMGXB4 SYNJ2BP-COX16 SRSF4 PYGM PSMD6 MED6 CGNL1 JDP2 CD2BP2 B3GAT3 AUTS2 NAA40 NDUFA9 APLP1 D2HGDH ZNF446 AHCTF1 LRPPRC PHYKPL CHTOP GRAMD2A RPS5 MCM7 MRI1 GALNT4 CRABP2 PTPN9 ISYNA1 GPS2 WDR75 NUP93 PABPC1 ATF7IP2 MED1 SRSF3 ZC3H13 MSX1 SF3A3 ASAP3 KDM3B MFAP1 KRTCAP3 USP9X IGBP1 ANXA3 TUBB4B RHPN2 CHMP6 IRS1 GLUL NUP205 SELENOO KIF11 PLTP TPPP3 FLOT2 ATRX CCNB1IP1 PRKAB1 GPATCH4 CD164 MARK3 ZNF417 FBXO10 OVOL2 ZBTB48 RFWD3 IER5L COP1 CLIC4 ORC1 TMEM39B GUSB YWHAE SENP5 KHSRP RABGEF1 GPATCH3 DDX39B GNA13 ZMYND8 NCBP2 PTK2 CLINT1 FZD10 EDA TM2D3 ST6GAL1 RALGDS DDOST MFHAS1 TBL1XR1 TOP1 SKI AGO3 SSR2 CES3 TMEM123 ALDOC RPS6 SIDT2 CBL THOC1 DDX55 MAPK8IP3 RBPMS2 RMDN1 IGF2BP2 PRPF31 ZNF260 C11orf96 PPFIA1 UIMC1 MAGOH ERI3 SUPT16H EIF2AK1 MRTFB SDE2 SEC11A MTA3 NRDC PLAA RPL23A MFGE8 PTRH2 CWC22 DROSHA MCM3 ADNP RCN2 JMJD7-PLA2G4B ELF1 RAC1 ZW10 HAND1 USP34 BAIAP2L1 TSR1 KLF5 ZPR1 RNPS1 RPL7A RMND1 XPO4 RPL32 APOC1 IGF2 ARRDC3 SEC23B TCF7 LAPTM4B PRTG SFSWAP TIMP1 OBSCN PSKH1 UPF3B CABIN1 RSL24D1 MRPS18B COA7 CLSTN1 PTCH1 RUFY2 FTH1 LAMTOR1 RPS13 FBXO34 BEND5 EPN1 TRA2B TAF4 CSRNP2 MDM2 SMC3 PSMC6 BLCAP G2E3 RPL35 MTF2 ENTPD4 FKBP14 LENG8 MYG1 CDK5RAP2 KDM4B PHF1 GREB1L QKI RAD23A PCGF3 TRIM24 PRELID1 ERF PHF20 LYRM4 DDX41 CRMP1 NRP1 SLC71A1 CDCA2 RPRD2 JMJD7 FARP1 RLIM AMD1 TRIO TAF6L CRLS1 BRD9 FOXF2 ARHGAP42 CSNK2A1 ID4 ABCB8 PCNA HPN KIAA0825 DUS1L SOX9 PARK7 NLE1 KLHDC4 SUGP1 CHST10 CREB1 MRPS25 CS ZNF777 AXIN1 SETDB1 TMEM120A RND1 STK24 C1RL NGDN RAB5A DOCK6 AREL1 VCP ZNF791 XPO5 ZNF513 TOP2A DECR2 HSPA5 NCK2 CSNK1A1 ZFR LRRC23 TSEN2 SPATS2 BMS1 CATSPERG SPG7 MTPN ASH1L PRRC1 CALD1 ADCY3 DHX32 CTCF COX11 DLAT GPBP1 ZNF589 DYNLL2 EIF4G1 YWHAG COA8 DHDDS DLST CNOT2 BEX1 H2AZ2 DAP RPS28 STX5 MSH5 ERVK3-1 CUL1 YJU2 EGR1 MATR3 RPUSD4 IL11RA BZW2 PANK2 RAB2A RBM22 CTSC CACHD1 ABRAXAS2 SMAD3 PKN3 TRAF6 ST7L MDN1 MAP2K2 SMG9 CERS1 CREBBP TEX22 IDH3G SCAF8 POM121C DCLRE1C ELAPOR2 LAMP1 MVP CENPH TMC4 PANK4 FBXW2 MARCKSL1 CSNK2A2 EPC1 CTPS2 KIAA0753 ADAMTSL2 ZNF148 RPL28 TAF1B PGM1 SUMO2 TCF7L2 HSP90B1 KMT2A ACO2 EFCC1 ANKRD17 DAP3 CCDC57 FBXO21 CLSPN SH3D19 PFKL COPS3 COPG1 PAXBP1 EIF4EBP2 RLF PIP5K1A ZNHIT3 CCNT1 TSPYL2 MPV17 FAM120A HOXD1 CCDC138 NSUN4 OTUB1 MZT1 ZC3H14 ARHGAP12 SAP30BP ASXL1 LTV1 RPS2 CYB5B ZNF292 COL4A1 HNRNPDL MSI2 POLR2L SEC24B NPTX2 DDIT3 SART3 HNRNPC BAZ1B SSBP3 NFYC HUWE1 SSB DLL1 SDF2L1 MRPL3 PPP4R2 FBXW11 PLEKHG3 CCAR1 SPTLC1 RPL3 MARCHF5 NDUFV2 ZDHHC17 DYNC1LI2 TPGS2 UTP18 NFX1 HMGN2 EHMT2 RPS16 TTC14 METTL23 TMEM131 RAD54L2 ZNF544 RPL11 MARCHF7 CDH2 RPS10 TMEM181 ZNF440 SHPRH RNF149 MAP3K4 RBBP4 USP10 SYAP1 COIL PUF60 BMPR1A ARSL SH3PXD2B SELENBP1 PHKG2 RPL8 LCMT1 KIF5B DVL2 BLM JMJD1C GNB1 COL4A6 SPECC1L ZFYVE27 GALNS ADAM10 RPS11 HAUS6 STARD7 SNAPC5 COL4A2 ZNF776 RPL13 RAB24 WDR37 MORC2 CREB3L2 RERE SLC35A2 CNOT6 BAG2 IFT140 TXNDC11 BRIX1 EXO1 NDUFAF7 HAPLN3 DNAJC15 POLR2J HEATR1 TAX1BP3 PGD RAB3GAP1 BCLAF1 OAT RAF1 KMT5B DCAF1 SPCS2 NUP85 EFNA2 MRPS27 EIF3F APEX1 ZMYM2 CIRBP HNRNPAB METTL2B PDCD11 FERMT3 RPS27A EMC1 POLR3E YLPM1 CXXC4 FLOT1 LEF1 DHRS7B DDX3X CUTC DYNC2I1 SLC25A51 DDX47 CAD RIT1 PLCG1 SNX21 CAPRIN1 FBXW8 KIF2A USP47 NAT9 SMPDL3B RPL34 NPM1 METTL16 PHB2 EME1 ELMO1 TRMT1 TRIM33 RASL11A RAPGEF1 ERCC3 HP1BP3 C22orf39 P4HB TNFRSF10D SESN2 NCOR2 DCAF15 PRICKLE1 PLIN5 EIF4A1 PLPP1 EIF2A TYMS BTF3 NRARP RAD51D NUP98 GPC6 HERC4 CC2D1B STON1 RRAGB
